Paper: PMC5943364
Gene lists read by software from the paper's tables and supplementary files (Rummagene). Names were converted to human gene symbols, whatever the organism studied; row order is not kept.

Column: 41598_2018_Article_24240.nxml--Gene
Caption: we found a specific set of CpG islands with differences in DNA methylation (Table **1**)  Differentially methylated CpG islands within CpG promoters (DMP) with at least 3 differentially methylated CpG sitesnSF vs veRASFPM20D1EN1SHROOM1nSF vs estRASFMFAP2RIMBP2IRX6DDR1HLA-C
Genes (8): MFAP2, HLA-C, PM20D1, DDR1, EN1, RIMBP2, IRX6, SHROOM1

Column: 41598_2018_24240_MOESM4_ESM.xls-array_combined_analysis_normalv-Gene
Caption: Dataset 3
Genes (369): SIDT1, LRBA, TRIM31, FOXE3, TOX2, PLCH2, GSTT4, AHNAK, REC8, SGMS2, HTR4, VASH2, SNX29, POU5F1, MXRA8, OLFML2A, MUC2, ST6GALNAC3, CA4, SEC14L1, FOXJ1, TMPRSS6, TIPE3, GABRB3, SLC1A6, GSE1, FBXL2, CAST, WWP1, CHD5, NFAM1, PRKCG, RPL14, LBP, ADM, IL17RE, RAB3B, MAGEL2, ARHGAP23, ZIC1, INSYN1, EPB41L1, VSTM5, KLK10, TOM1, REX1BD, DAAM1, LDB2, TOMM20, HMGB1, ADARB2, HOXA4, IGF1R, EVA1B, PPIE, SMAD3, OTUD7B, FNDC11, DPPA4, ANAPC16, LRRC8E, GSDME, SYTL2, TBC1D14, MN1, ECE1, CREB5, CCDC62, RAMP3, ERBB3, NRG1, POP7, CELF4, RFLNA, GRK5, THBS1, ENGASE, MRPL1, KCNIP2, RND3, TRIM15, STK31, MBNL2, HOXC8, SPAG4, SLC35B3, SLC10A6, PSEN2, DAO, FSHB, KLB, FEM1A, COL11A2, CORO2B, F2RL3, IL1B, FFAR4, FAM43B, NSG1, CACNA2D4, FBXL16, NELL1, USP31, OLFML2B, GGT6, ACOT11, ZBTB9, LRCH4, COL4A2, AGRN, AQP1, HDAC4, RIMS3, MAMDC2, TRNAU1AP, C22orf15, ARPC3, CIMIP2C, FOXR1, GHDC, PTPRN2, TUBB, PKD1, EMC4, PANK3, DOCK6, TUBGCP5, OPRD1, SLC35D4, BIK, BCL2L10, TMEM95, DOCK3, PPTC7, PAX7, GALNT11, SPEM1, CLNK, SLC4A4, SCN5A, AHSP, NRGN, TRAPPC5, EHMT2, TNRC6A, INSL3, STK25, ERMN, GALM, LRWD1, LHX3, COL15A1, PSKH2, CLEC14A, ROBO3, QPRT, STX2, ZNF799, VRK2, PRXL2C, EVPL, AGBL1, GCNT7, ESRRG, BCAT1, TMEM114, ZNF75A, ANKS1B, TRIM71, ITGA7, PPP1R14A, TRPV3, TSPAN16, UNC93A, MAST1, PFKP, PDZRN3, VGLL4, STX1B, ITGA9, HLA-C, HOXD8, TCERG1L, DHRS12, SLCO2A1, MFSD11, MAP2, SOWAHB, COLQ, BICC1, PRSS8, HOXC9, MATK, HOXB3, CDH22, GNPNAT1, NXN, VARS2, CHSY1, GLYATL2, ASL, TBC1D9B, SRCIN1, IL17RD, NRXN3, TEKT4, HJURP, CACNA2D2, CRX, GMDS, TMEM51, PARD3, SERPINA11, CFAP299, IRX5, CDK4, ZNF266, ZIC4, TSPYL5, HNF1B, CA10, OR9Q1, NOS2, MTCL3, CCDC61, EGFR, ARHGEF25, MYH15, DIO3, HLA-DMB, CNMD, KRT72, NOTCH4, NADK, MISP, MBD2, EIPR1, DTYMK, ARL13B, COL12A1, NUPR1, MYO10, PLEKHG1, TAPBP, EIF4B, KIAA1217, SLC9D1, KLHL14, ENTPD3, CTBP2, GPRC5C, TP53AIP1, CAPZB, ACTN3, ACVR1C, DSCAM, MLXIP, PARP12, KCNK2, KLHDC8A, STEAP4, CST6, AQP11, SIM1, CAMKK2, FMNL2, TRPM4, KIF22, NF2, CACNB2, SKI, LDLRAP1, EIF1, RALGDS, H4C4, SCARF1, LHPP, DMTN, TANC1, XYLT1, KCNA7, PCNX2, TGFB1I1, ST3GAL2, LAMB3, C12orf42, ARHGEF28, PHACTR1, ABCC8, CACNG1, SLC35F3, CD200R1, KDELR1, CFD, DLX3, PAX5, PARP10, OTOP3, ARHGEF10, SUSD6, TBCEL, NTPCR, ELOVL5, GCNT2, PRKAG2, ANKRD36, TCFL5, CHST8, SH3GL1, SPMIP5, CFAP90, CYFIP1, SLC27A6, PPP5C, GJB3, POU6F1, USH1C, TGFBRAP1, NKX2-5, PRIMA1, NOTCH3, DIP2C, CD81, HOXC11, FAM168B, TFAP2B, BMAL2, CASP7, PRKCZ, MGAT5B, ABR, NCALD, NIBAN2, SDK1, ROPN1L, LMX1B, FZD7, FOXP2, LRRC46, MYF5, RGS20, UNC5A, PIK3R5, TRIM17, GALNT9, CP, CEACAM4, FBRSL1, PTPRE, ARID2, NTNG2, USH2A, XKR7, OSER1, LNX1, PM20D1, EN1, SYNJ2, ZFHX3, PROC, ITGB2, TAL1, CYP2W1, CLYBL, DIS3L2, CDH4, TKT, IQSEC1, CYP24A1

Column: 41598_2018_24240_MOESM2_ESM.xls-array_combined_analysis_normalv-Gene
Caption: Dataset 1
Genes (903): EFCC1, SYNGAP1, UPP1, LYZL4, KCNK2, XKR7, NIBAN2, GTF2H4, RAB29, ICAM4, CIMIP4, BMPR1A, CHMP2A, TFF1, SLC26A3, TPD52L1, CKAP5, GJC2, NUBP1, CSF3, ZNF507, IRF5, AKR1D1, TIMD4, SYNJ2, OXGR1, VPS33A, TAGAP, C1orf94, RASAL1, RNF207, TAL1, PSKH2, C6orf132, IGF2R, STIM2, ADCY9, CHSY1, CNTNAP2, KRTAP27-1, NFIX, TNXB, FOXD4L5, ADGRL1, PRKG1, VARS1, PPFIA3, DPPA5, CNIH2, RPH3A, DAPK3, MATCAP1, IGF1R, PAK6, TP73, DHX16, SLC25A20, CYP1B1, EPHA1, UGT2A1, CLTCL1, PGLYRP1, PCDH18, SPRED3, BMPER, FOXF1, PRSS55, MSANTD1, NHSL1, USP36, SLC5A10, SDK1, MALL, ESR1, SLCO3A1, ZMAT4, FAM163A, HOXD11, CHRNB1, ARHGAP15, ALOX5, BARHL2, AFF3, PDE6B, AMER3, ADAM29, TAS2R38, CCDC124, TMED9, HNF4A, PLXNA2, TMEM61, OR51B6, NAV3, DSCAML1, ASIC2, AUNIP, COL5A1, EIPR1, ANKRD30BL, OR10A7, ZAP70, HRH3, NRN1L, HOXB2, ZSCAN31, B3GALT4, TEAD1, PIP5K1A, SAMD12, CASP7, MYO5A, SMTN, SYT2, TNIK, SND1, RBPJL, RNF150, ZNF514, VGLL4, ADCK5, TREML1, TYRO3, PARP10, TNR, OPRPN, LRFN5, UBD, RASL11B, PIGL, MGLL, DNAI2, SLC37A2, SLC1A3, MAP10, VWDE, SOX9, MYL2, GLYATL2, ITPKB, SLC1A6, ACOX3, CDHR5, HBEGF, NBAS, OPCML, BHMT, VPS54, CTR9, NHERF4, EFNA4, TMEM44, CHRNA6, LEPR, SLC5A4, PATE3, KCNH7, GNMT, MORF4L1, TH, PRSS8, ABTB2, HORMAD2, DDX27, HMOX1, RPH3AL, SV2C, SORD, SLC25A2, PXYLP1, ADGRB1, PNPLA2, WNK2, CRACDL, ARHGEF4, BCL7A, HNRNPD, GSTT4, GRIN3B, KLHL14, GIPR, ZNF516, LINGO3, ZNF354A, CTBP2, C1QL3, PPARGC1A, TRIB2, ISG20L2, LRRC14B, SLC7A9, TNFRSF8, LYPLAL1, KRTAP24-1, RFX7, SFMBT2, COL15A1, DND1, TLR6, TP53BP1, TMT1A, ENPP1, POU2F3, OR2J3, IL1B, SLC6A12, C11orf16, OR12D2, C12orf76, TSPAN4, CTNNA2, ZHX3, PRXL2B, MUSTN1, CDK6, IRX1, SLC9D1, ASS1, PRICKLE4, TRPV3, GLRA1, CCR6, RCVRN, SPATC1L, EEF2K, PEBP4, NCR2, ZDHHC7, MCF2L, RAN, TP53, LFNG, DMAP1, GATA5, CPEB1, FAM43B, HRH2, CAPZB, OLFML2A, EGFR, MED13L, CSTB, DYSF, HOXB3, SIM1, COL22A1, DCAF10, LZTS2, SLC14A1, POMGNT2, OR51S1, PLXDC2, NCOA6, EHMT2, PPFIBP1, PHOSPHO1, GSG1L, BTN1A1, HOPX, ACAP2, BCL3, DMTN, LRFN2, TLX1, CPAMD8, FGFR1, CRISP3, OR1E2, SLC12A7, DDX56, THBS2, GPR132, BICRAL, SOCS5, KRTAP4-2, RBPMS, SLC44A4, FEZF2, SYT7, SS18L2, JCAD, AFF1, SLC38A11, CELF5, HTN3, NAA40, DYNC1I1, MAP2K6, FBLN2, NPHS2, MICB, NCF4, PAX7, RHOD, MVP, HLA-G, SLC17A6, TNF, RNASE3, NTM, RBMS1, CYFIP1, OBSCN, TNNI3K, TTLL10, KBTBD2, GAS2, INSYN1, CCNL1, TRPM4, CCSER1, MFSD11, RIMBP2, ANKRD33B, PGGT1B, TRIM77, C1orf198, AGAP3, SRGAP3, MRPL55, CRK, PABPC4, WDR27, TRIM31, PAIP2B, BTN3A2, CLEC4G, GOLT1A, ZNF532, GINS4, SUCLG1, CCNP, SPTB, PHF21A, NKAIN3, NRG1, MAPK12, IL23A, CFAP77, RPUSD2, USP30, DAAM1, PAQR6, CCDC85C, ATP4A, CEP112, LRMDA, DLGAP1, KSR1, SOX15, PEMT, CYB5R3, SH2B2, KIF4B, SIGLEC12, ZNF521, NET1, SORCS2, FOXO3, MYO1D, NTNG2, EPHB2, KIAA0930, SLC2A9, SLC37A3, KLHL17, GCSAM, FAM184A, CAPN9, SLC6A3, MEOX1, HTR4, F2R, CYRIB, SETD2, MERTK, HIF3A, OSBPL2, EOGT, NUDT9, DEFB112, TMEM202, GHR, PRRT1, SIL1, HSPA6, SEC14L3, OR8H3, CALHM3, JAK3, MAG, ARHGAP12, PRDM6, HDAC4, CELF4, LHX8, OR56A1, SLC50A1, MYOM2, HCN2, ILDR2, CLN3, RPL8, UBAP2, DIO1, DRD2, MGAT5, TBC1D16, NALF1, ROBO2, STAU2, ZC3H3, CYP2F1, GLIS1, RAI1, LRRC26, GGT1, COL11A2, STOM, SSR1, MAL2, UPK3B, FAM193B, HR, ZMYND8, CHD5, PLEKHG3, MPP4, CFDP1, CFD, GMCL2, TBC1D24, PHACTR1, FRMD6, RETREG1, HEYL, NXPH4, KCNMB3, XYLT1, SMAD6, SBF2, ARMH1, GALNT10, DLG1, TEKT4, RGS20, SNX24, IL17RD, CYP2A7, C2, TSKS, COLEC11, PROCR, OCA2, POMC, SSBP3, CHI3L1, KIAA1217, CPEB2, DOCK4, TTLL6, IGSF10, CFAP299, UNC5CL, MAGEL2, MPZL2, TMEM219, TTLL2, C14orf180, PSKH1, APOL4, CNGA3, RASGEF1A, PPP1R14A, ARTN, RGS5, CHST1, KCNQ1, TMEM132B, SKOR1, KIF22, SCRT1, ADGRV1, NAV2, EIF4B, TSHZ2, RGS10, ABHD3, SDCBP2, USH2A, ATP10A, NEDD1, ESRRG, GTF2I, ATRN, TRIM71, OAZ2, C1QTNF12, NEURL3, HMCN1, ICOS, TMPRSS11E, SLC5A1, CFAP61, NOSTRIN, PRR5, MORN1, UBTD1, IL32, CAST, TRAF3IP2, ATP2A3, ROPN1, EPOP, CRKL, HEPHL1, RBFOX1, CR1, EPHB4, RBM24, ANKS1B, CACNA1H, EIF2AK2, DNAJB2, TGFBR3, RNPEP, ZNF727, GLIS2, ADAMTS9, CYP2C9, HPSE2, UBE2J2, RGL2, RASAL3, ITGB7, TDRD9, NDRG1, OTUD7B, GOLM2, CLIP1, OR1N1, TCHH, ABLIM2, CGREF1, ELP4, GRK5, TRNAU1AP, PM20D1, CFLAR, NLRP3, LHCGR, RXFP3, NXN, ANKS6, KCNH5, GLIS3, S100A7A, LAMB3, ASAP1, TTC27, GPX1, ENTPD6, MTCL3, ATF7IP, SHISA9, PTPN18, CACNA2D4, LRRC8E, CCDC167, PAPLN, METTL16, SMAD9, ARHGEF10, SLC29A4, SYCP1, OR2W1, RBPJ, INSC, PCSK2, CATSPERG, SCN4B, DAO, VAX2, POU2AF2, MFSD6, PRKAR1B, PGLS, AFAP1, CPD, TBXT, DHX36, MYOZ2, CARD11, PTPRE, CLEC14A, APOA4, DCLK2, BLOC1S1, DIP2C, DHRS12, SHANK2, FHIT, BRD7, ADARB2, KNDC1, NHP2, EPB41L1, ARHGEF10L, NCAPD2, CUX2, PPTC7, PRB4, IFT38, NHERF2, MAS1L, TIFAB, TAS2R16, GRID2, ANXA3, PRKCZ, RRAD, DLX3, POU5F1, AGAP1, GPC6, PLXNB2, PCDHGA1, HOXD8, ANTXR2, SNRPN, ZNF80, HLA-DPB1, RAB27B, TLN2, ANKRD12, KCNH2, NELFE, SH3BP2, DACH1, TRIM15, IGLL1, ANKRD31, CPLANE1, FAM171A1, TMPRSS2, CDK18, TRADD, PDE2A, PALLD, EVPL, PRSS41, CFTR, KIFC1, AQP10, CCN5, TM4SF5, WLS, CALCOCO1, SKI, LLGL2, COL1A1, NEURL1B, TUBB2B, SLC10A6, BCL2L14, CCDC17, WDR6, TTC22, TPM1, ABTB3, BCL11A, NBPF3, GABRA1, INPP5A, NEURL4, ID3, GRHL3, TMEM108, IGSF21, IFFO2, ZNF28, GRIK3, FCRL5, ZNF236, KANK3, RAB40C, VWC2, CACNA1D, CRABP1, AP3S2, TBC1D22A, PAIP2, RASA3, SPNS2, MAML2, PMF1, FLNB, CCNE1, PRKAG2, PARVA, DOK7, NFKB1, UBALD1, DNAJB5, PTPRN2, MAMDC2, DPPA4, FGF20, TCF7L1, ASXL2, SERPINA5, OR12D3, PRDM13, PPP1R36, SAV1, KCNC2, RP1L1, REC8, HLA-DOB, GNAS, SHROOM3, DLGAP2, KLHL7, TRIM66, VSIG2, OLAH, GCK, GPX6, RAB11FIP4, COL6A1, SPATS2L, GAB1, TACC2, MYO10, MRPL22, SRGAP1, AHSP, TCERG1L, TMTC2, RPS6, EPHA6, SLC13A2, SLC9A5, ACTN2, PRKG2, COL13A1, VAT1L, CCN4, LY75, DSC2, RBFOX3, FERMT3, RMDN1, DDX19A, COL24A1, RPRD2, CPNE6, PIK3AP1, KANSL1, RICTOR, UGT3A1, CFAP69, TP53AIP1, COL23A1, LMO4, THBS4, GLT8D2, SPMIP8, ROBO3, NINL, CD5, CEACAM7, LHPP, ARHGEF3, FBRSL1, AGRN, UBB, SORBS1, CTPS1, PPP2R2C, ATXN7L1, TMEM131, USP35, ZNF589, CCDC60, SNX6, TRIM26, BHLHE40, JOSD1, WDR97, MYOC, DLL1, GMDS, GRM7, RERE, C1QTNF3, ITGA11, CDH12, SLC35F3, DHRS7, WWP1, MYO7A, MAN2A1, PKP4, ASNS, DTWD2, ZNF536, RAP1GAP, NRXN3, EBF1, MTARC1, JPH3, NALCN, CAPN8, JAKMIP3, FRG2B, EN1, CACNA1E, ANKRD11, RARG, NEDD4L, HYAL1, HMGCS2, NFASC, APBB2, HLA-B, TRIM60, TNKS2, DNAJC5G, DPPA3, PLXNB1, DAB1, TGIF2, ZHX1, UNC5B, TPCN1, ARL4C, ZNF771, TTC39C, SCN9A, MUCL1, GRIP2, VRK2, PNLIPRP2, FLT1, GLI2, CLK1, VWA5B2, SLC18A1, ZNF766, H3C8, ABCC1, PBX4, KBTBD6, GLB1L2, OR51G2, MOB3C, TRPM8, MBL2, CGA, ALDOA, PSD2, SPMIP5, CBFA2T3, IL36B, PMEPA1, ZFR2, FAM168B, SAMHD1, DCD, KCNQ5, NMNAT3, HLA-C, GRM8, TSPAN32, PXN, NFIB, RAI14, RNF44, C1QTNF8, RPTOR, OR10H2, NPPA, CAGE1, TEF, SLC8A2, PRDM9, TGFBR2, FBXO47, XIRP2, UNC13C, OR1M1, PDE10A, AZIN1, DPH6, ACTA1, ALOX12B, KLK12, RHOU, ST6GALNAC3, SLC41A3, SHROOM1, SHMT2

Column: 41598_2018_24240_MOESM3_ESM.xls-array_combined_analysis_normalv-Gene
Caption: Dataset 2
Genes (838): LYZL4, C1orf159, GRIK2, SKOR1, OR8D2, ZNF236, MASP1, GRM8, CDH22, C4orf50, CD84, CASZ1, MYH14, OR2J3, NHLH1, G6PC2, LHFPL3, GLRA1, SLAMF6, GABRA6, CAMKV, EIPR1, SLC22A6, NRXN1, NPFFR2, KLF1, PCDHGA1, MYH4, ESPNL, FXN, ANTXR2, CNTNAP5, TAGAP, NTNG2, TPO, TAS2R38, CALN1, GABRA4, VWDE, TIMD4, MTUS2, ASB1, HTN3, SLC5A4, AGBL1, PLA2G6, KIF7, GNMT, OR10K2, WT1, PGK2, ZNF536, LOXHD1, THBS1, HCN1, ACTN2, CERK, SLC13A5, PRKCZ, ABCC1, CMKLR2, MYL6, L3MBTL1, IRX1, OR5T1, CYP4A11, SDR16C5, ROBO2, NELL2, PM20D1, ARAP2, SMCO2, NBPF3, ATP4B, CAPN14, CADPS, KRTAP19-8, FAM193B, ADCY2, CYP2F1, PAIP2, MPZL2, PPP4R2, ARFGEF3, OR10J5, ZNF28, CLEC4C, BPIFA3, BMPER, AQP2, MFAP1, SEMA4F, ECE2, TAS2R16, TREML2, LRIT2, PTPN18, DNAH6, RXFP3, DAOA, SCAND3, GPX5, RFX4, TAFA1, ZFR2, OR1E2, KNDC1, SLC17A6, DNAH1, LRRC46, OR51G2, SHISA9, UNC79, DOK7, KCNH5, OR51A2, NEUROG1, UGT3A1, TAFA2, MYLK, ETV6, OR1A2, KIR3DL2, PEAK3, ERI2, PRM3, CD53, OR10H2, EMC4, PITX2, DPP10, DSG4, LY9, CYP4Z1, DEFB126, XPO4, RNF214, EPHA10, ZNF415, IRAG1, DSG1, ITIH2, YPEL4, ASIC2, CLEC17A, ZMIZ1, DNAJA3, PACRG, OLFML2B, CCDC60, MYH7, TRPM8, SIGLEC8, CBLN2, CD48, AGRN, ST18, CFTR, NET1, DNMT3L, HLA-C, PMM2, KCNA4, TIFAB, USP29, FHL5, SALL1, CFAP61, SCGB1D4, SPOCK3, POU2AF2, CD33, SYT2, MBOAT2, GCNT7, AMN, PDGFC, CAPN13, SLC17A4, MINAR1, GPR15LG, CYP2C19, CD163L1, MCHR2, HBZ, PCDHB13, DEFB115, KLHDC8A, KRTAP19-4, SST, GPX6, TULP4, C6, SLAMF7, CBLC, MAP2K6, OR6C65, ACTC1, FAM135B, OR51I1, ATP4A, OR10AG1, VSTM2A, ASCL4, DEFB119, NOVA2, VWC2, ANO2, RNF150, SLCO1C1, UNC5CL, HTR1E, OR12D2, ROPN1L, PDLIM1, KRTAP5-9, WDR49, IL36B, MFAP2, ANK1, ADGRE2, OR5D13, RYR2, SLC35F3, ARHGEF4, HRH3, CHMP1B, SHROOM1, TTLL2, CSMD1, OR5V1, VAT1L, PLCG2, PCSK2, MCTP1, LPP, MPPED1, ITGB1, RPS24, JAML, TH, GMCL2, ATF3, OR5B17, CIMIP4, TMEM163, HDAC4, DOCK3, PMP2, GALNT9, BPIFB2, RAD51AP2, MS4A6A, OR4C46, MMP9, GRXCR1, ADGB, AKR1D1, DCDC2, PHACTR1, PAX7, PPP2R2B, OR2T10, LCE4A, GRIN2B, KCNIP4, MATN2, TRHR, OR5B3, TOX3, PCDH15, CALCA, PCBP3, WNT3, TMEM132D, OR51L1, TAFA4, KRTAP13-3, COL26A1, DPP6, SLC10A2, CBL, PCDHB2, ALPI, UBTD1, TMEM174, PRKN, TRIM60, IQCF2, UGT2A3, CNTN4, MTMR7, MBL2, HMGB1, TRIM77, RPF2, KCNB2, MARK3, RNASE9, DUS1L, CYP4F8, PRR5, NKAIN3, SLC8A3, NFKB1, RALA, CFAP90, OR51F2, DDR1, ZNF710, SYT1, C1QL1, CEACAM7, DCC, KCNK2, SNTG1, ZNF831, PRAMEF11, SEC14L1, TLE1, IL18RAP, OR1Q1, OR2J2, CNGA3, CCSER1, CTPS1, TWIST2, TRUB1, SPATS2L, BHLHE40, FRMD1, NCMAP, RHAG, PLEC, OR9A4, CXCL3, LRIT1, SCN10A, FABP9, GALNTL6, RNASE3, UNC5D, FMNL2, OR4A16, LILRA4, TOGARAM2, OR10G2, CSF3R, PTPRB, CFAP299, DEFB129, SPRR2A, TBC1D14, KCNS1, CLNK, PSD2, SIGLEC12, IRX6, MOBP, RFFL, KRTAP20-1, P2RX3, OR10A7, THY1, LCE3D, CYP2C9, OR8D4, ALOX5, NRG1, CHST8, MAL2, ST6GALNAC3, OXGR1, OTOF, C1QTNF9, KIAA1217, SIGLEC7, OR4S2, ELAVL4, KCNMA1, HCK, PKHD1, PRSS55, OR8B12, SPRR3, NLRP11, MCPH1, KCNQ1, TPM3, BCL2L14, FSHB, GABRB3, ADGRF5, ST7, PDCL2, LAMB3, TAPBP, LUZP2, DNER, SYT9, COL1A1, SHISA2, ZNF175, ASAP1, CRX, DPYS, RAB32, DACH1, PRKCB, FOXL2, SNAP47, PNPLA1, TACR3, KIF1A, CHSY1, WFDC3, CORO2B, XKR5, COL6A5, DMBT1, SCN7A, MORN1, OTOL1, PRB2, CDH18, SAXO2, KIF26B, PLB1, OR56B4, OR5H15, OR13J1, NIBAN2, SH3RF1, OR5W2, KRT2, COL9A1, CHRNA7, CDH3, OPCML, PAH, LHX2, SDK1, SLC9D1, MYF5, HLA-DQB2, EPHA6, TNFRSF8, KIAA1549L, RCVRN, ACLY, SIGLEC6, ENTREP2, TMEM132B, ATP6V0A2, ICA1, HS3ST4, NUDT17, SELE, MAPK8IP1, C3orf52, CYFIP1, OR5A1, KIR2DL4, TM9SF4, ZNF782, DIO3, AQP4, LRFN5, OR5D14, MITF, MYOF, SUN3, ITPRIP, STX18, OR6X1, PLXNB1, DEFB121, AREL1, SGCA, MICB, EYA1, EPB41L1, FOXJ1, TRIM17, AVPR1A, SLC5A2, OR52M1, FAM168B, SNX24, DPPA4, OR11A1, SCNN1G, RGS7, PIP, NHERF4, CTNNA3, GABRA1, XKR4, IRX2, CADPS2, JAKMIP2, HLA-DOA, OR2T2, OR10S1, SIX6, LACRT, COX16, RGS6, FGFR1, GABRB2, ST14, ZNF727, HLA-DQA2, ACSM3, NR5A2, OR51S1, EVC, PKP3, LCE3E, SLC14A2, HTN1, OR2B11, OR4B1, OLFML2A, PPP1R14A, CDK18, PXN, GFAP, OR6C74, CLEC4D, COL11A2, DAB1, TRIM71, MYOM2, SLC13A2, FCGR3B, GPM6A, NRG2, OR6N1, DPPA3, GRM7, ARHGAP45, TUBAL3, POU6F1, KRTAP13-4, NCF4, TCFL5, CUX2, CDH9, SLC51A, TPCN2, NEURL1, OR51B6, IL17A, OR9Q1, PRMT8, PRKAR1B, DLL1, RPRD2, GLT8D2, JAKMIP1, TRIM26, FRMD4A, RBFOX1, SCN9A, MOG, RNPEP, OR8H3, OR51E1, CACNA2D4, PCDH17, TBCD, TMTC2, APBA2, TGFBR2, FMOD, TRPM1, COL23A1, SEMG1, JAZF1, MYT1L, NCOA4, PALLD, ADAMTS9, TMEM132E, OR1M1, XKR6, XRRA1, RALYL, UNC13C, PLPP4, SH2D4B, MAS1L, AHSP, SLC12A5, SLC4A11, COL5A1, WRAP73, OR7A17, ADAM29, CLEC14A, CTNNA2, ARL4C, OAS3, ADARB2, LRRN1, CELF4, RP1L1, MAPK4, LMX1B, NTM, ARPC3, CHMP2A, GLYAT, HOMER2, LHX3, MC2R, DAO, JOSD1, RBFOX3, SFRP5, THSD7B, DIP2C, LPA, TTLL10, USP43, OR4C6, CHN2, SIM1, REG3A, ZNF549, OR4C12, MSRB2, OR56A1, SHISA6, SCP2D1, TRPC7, SLPI, CIITA, RCAN3, OR5I1, CTR9, NOTCH4, CD5L, STOX2, RARB, FRAS1, CXCL9, HPSE2, AP3B2, PEBP4, SLC2A9, PPM1H, CCDC136, MNDA, MS4A4A, TENM2, ADGRV1, WNK2, OR52E8, OR10G9, GABRB1, CACNA1E, CDH12, ZNF467, FCRL3, CLEC7A, KIF4B, SPACA3, GRM3, GPR61, COQ3, TMEM202, RAMP3, OR1N1, SAMSN1, POU6F2, KHDRBS2, BPIFB4, OPRPN, PTPRE, MUC6, PSORS1C1, TEF, KRT1, CEACAM3, CDH4, STK25, ABR, SPINK5, CEND1, DCD, SNORC, SLC30A8, NRXN3, SV2B, CFLAR, CCR6, PRIMPOL, VWA5B2, OXSR1, PTPRN2, CDH13, DCBLD2, COBL, CNTN6, C22orf42, CPNE6, SLC22A25, SCNN1D, AK8, PIEZO2, ZNF280D, IGSF21, OR52K2, PPP1R36, CADM2, C1QL3, DCHS2, ST6GALNAC1, SORCS1, GLB1L3, NLRP4, FRG2B, OR2W1, OCA2, OR4D2, GABRR3, ANAPC11, OR51E2, SLC60A1, MS4A13, CSMD3, NDST3, RIMBP2, FCRL2, SPRR2B, UGT2B15, NELL1, PPP2CB, SLC22A10, HLA-DRA, TMEM132C, SPNS2, CD86, IL37, BCL11A, OR8K3, CUEDC1, CRISP3, FOXE3, CARD18, NEK10, IL17REL, TMEM108, KCNK16, PTPRK, TCF7L1, PDE4D, VPREB1, AFF3, KCNQ2, TRPM4, ZNF676, APOL4, CCNL1, RYR1, FOXF1, ZNF589, OR2H1, LCE1B, CD1E, SPRR4, KRTAP24-1, OR2T6, C16orf78, CCDC33, SPINK14, FCRL1, UGT2A1, PGLYRP3, SLC6A19, PATE3, TRHDE, MUC7, USH2A, TREM2, GRID2, NRG3, PLEKHG5, OR6Y1, CACNA2D3, SP6, PATE4, MUCL3, MYL2, MS4A14, OR8K5, ARPP21, EXOC3L2, OR10H3, HNRNPU, HRH2, OR12D3, MRPL1, UBTD2, DEFB110, MUC12, SNED1, DISP2, DLGAP1, GABRG3, CNTNAP2, TNR, TSPAN10, UBD, PNLIP, KRTAP4-2, NXPH4, OR6B3, AOAH, INSM1, MPHOSPH8, RERE, OR10X1, CARD11, OR2L13, OR3A2, ALDOB, SLC9A2, COLEC11, C1QL4, VAPB, RETNLB, PPP2R3A, CLC, CST8, MS4A7
